Paper: PMC5704032
Gene lists read by software from the paper's tables and supplementary files (Rummagene). Names were converted to human gene symbols, whatever the organism studied; row order is not kept.

Column: 40169_2017_Article_174.nxml--Gene
Caption: by independent experiments involving Real Time PCR for confirmation of CNVs and SVs (Table **9**)  Results of real time quantitative PCR analysis on 10 CNV/SV regions predicted by NGS to be unshared between twinsGABRDCLSTN2OPRM1STX1A12q24.21ANKS1B15q11.2CES116p11.2PLTP
Genes (26): BTN3A1, CROCC, ELAPOR1, HBG1, HLA-DPA1, HLA-DPB1, HNRNPA1L2, IGFN1, L1TD1, LNP1, LRTM3, MUC3A, MUC4, MUC6, OR1S1, OR4C3, OR4C45, OVGP1, PDE4DIP, PLIN4, PRSS1, SEC22B, TPTE, TUBA1B, TXNDC2, ZNF717

Column: 40169_2017_Article_174.nxml--Gene_region
Genes (7): ANKS1B, CES1, CLSTN2, GABRD, OPRM1, PLTP, STX1A
